Paper: PMC11148081
Gene lists read by software from the paper's tables and supplementary files (Rummagene). Names were converted to human gene symbols, whatever the organism studied; row order is not kept.

Column: 12276_2024_1221_MOESM1_ESM.pdf-1-p-ERK_Y204
Genes (7): GAPDH, MAPK1, PDHA1, PDK1, PDK2, PDK3, PDK4
